Paper: PMC6173523
Source: Rummagene, which extracts columns of genes from supplementary tables. Genes are given as human symbols even where the study used another organism, and not in the table's order.

Column: jamanetwopen-1-e181670.nxml--Nearby_Gene
Caption: As shown in **Table 2**  The 11 Female-Specific Loci Associated With Longevity And Replicated in North and South Data SetsaCombined North and SouthP ValueZFP69BPGGT1BFAM19A1FSTL5NOTCH4KIR3DX1CYP1B1-AS1TBX3KIAA1715FRKLOC1720
Genes (9): FRK, FSTL5, LNPK, NOTCH4, OCA2, PGGT1B, TAFA1, TBX3, ZFP69B
